Paper: PMC7732854
Source: Rummagene, which extracts columns of genes from supplementary tables. Genes are given as human symbols even where the study used another organism, and not in the table's order.

Column: 41419_2020_3268_MOESM3_ESM.docx-0-Gene_Symbol
Caption: potential SORBS2 targeted genes (fold change ≥2 or ≤−2, adjusted P value ≤0.05) (Table **S3**)  Table S3
Genes (28): ALDH1A3 BIRC3 CD83 CDH11 COL1A1 COL6A3 COXFA4L2 FBXO25 HOXB8 IL17D ING3 ISG15 MAPK4 MTUS1 NEBL OAS2 PDGFRB PLOD2 PMEPA1 POSTN PRRG2 PRRX1 SNAI1 SYBU TAP1 THBS2 TMEM119 ZDBF2
